Paper: PMC5487370
Source: Rummagene, which extracts columns of genes from supplementary tables. Genes are given as human symbols even where the study used another organism, and not in the table's order.

Column: v1.xml-Table_2-Gene
Genes (5): CLDN5, GCLM, MTHFR, PIP4K2A, SCN1A

Column: v1.xml-Table_3-GENE
Genes (11): CHGB, COMT, DISC1, EGR3, IL1RN, MAOB, MTHFR, NRG1, PIP4K2A, SCN1A, SYN2
